Source: Rummagene, which extracts columns of genes from supplementary tables. Genes are given as human symbols even where the study used another organism, and not in the table's order.

Genes (1230): A4GALT, AASS, ABAT, ABCA8, ABCA9, ABHD14A, ABHD16A, ABHD5, ABLIM1, ABR, ACADM, ACD, ACO1, ACSL1, ACSL3, ACSL5, ACSS3, ACVR2B, ACVRL1, ACYP1, ADA, ADAM23, ADAMTS1, ADAMTS14, ADAMTSL1, ADAMTSL4, ADCK1, ADCY7, ADD3, ADGRG1, ADGRL1, ADM, ADORA1, ADORA2B, ADRA1D, ADRA2C, AFAP1L2, AGTPBP1, AGTR1, AHNAK2, AKAP19, AKAP6, AKAP7, AKR1A1, AKR1B1, ALAD, ALDH1A1, ALDH2, ALS2CL, AMPH, ANAPC11, ANGPT1, ANGPTL4, ANK1, ANKHD1-EIF4EBP3, ANKRD24, ANKRD34A, ANKRD35, ANKRD9, ANLN, ANO2, ANTKMT, ANXA5, AOPEP, AOX1, AP2A1, APIP, APOBEC3D, APOD, APOE, APOL3, APOLD1, AQP11, ARAP3, ARHGAP11B, ARHGAP20, ARHGAP24, ARHGAP25, ARHGAP27, ARHGAP6, ARHGDIB, ARHGEF2, ARHGEF35, ARID5B, ARMC6, ARMCX5, ARSK, ARVCF, ASDURF, ASIC1, ASPHD1, ASPM, ATAD2, ATAD3C, ATF5, ATG4C, ATN1, ATOH8, ATOX1, ATP2B1, ATP5F1B, ATP5MC1, ATP5MK, ATP5PD, ATP6V0B, ATP6V0D1, ATP6V1F, ATP6V1G2, ATP7B, ATP8B4, ATP9A, ATRNL1, ATXN2, AXIN2, B3GALNT1, B3GALT1, B3GALT2, B3GNT5, BAHD1, BARD1, BCAM, BCAS4, BCO2, BDKRB1, BDKRB2, BEAN1, BEX4, BGN, BHLHE41, BIN1, BIVM-ERCC5, BLNK, BLOC1S6, BMF, BMP2, BMP2K, BOLA1, BOLA2, BOLA3, BPNT2, BRCA2, BRI3, BRIP1, BUB1B, C11orf24, C12orf76, C1D, C1QTNF7, C1orf198, C1orf226, C1orf56, C2CD2, C4orf33, C4orf36, C6orf120, C6orf141, C8orf34, CA11, CABCOCO1, CALB2, CALCRL, CALHM5, CALM2, CAMK1G, CAMK2A, CAMK2N1, CCBE1, CCDC12, CCDC121, CCDC122, CCDC15, CCDC167, CCL2, CCN4, CCN5, CD24, CD248, CD34, CD46, CD83, CD9, CDC42EP1, CDC6, CDCA7, CDCA7L, CDH11, CDK1, CDK15, CDKN2B, CDKN2C, CELSR3, CEMIP2, CEND1, CENPF, CENPK, CENPU, CEP55, CES4A, CFAP20, CFAP95, CFH, CFI, CGRRF1, CHAF1B, CHCHD1, CHMP3, CHRNA9, CHST15, CIB1, CIDEB, CKAP2L, CKB, CLDN11, CLEC14A, CLEC3B, CLIP3, CLSPN, CLSTN2, CMTM3, CMTM4, CNIH3, CNTN3, CNTNAP1, COA6, COL12A1, COL13A1, COL15A1, COL18A1, COL1A2, COL6A6, COL8A1, COLGALT1, COMMD3, COMMD6, COPRS, COPS6, COPZ1, COPZ2, CORIN, COX16, COX7B, COX8A, CPA4, CPM, CPNE7, CPS1, CPXM1, CPZ, CREB3L1, CRIM1, CRISPLD2, CRLF1, CRYM, CSF2RB, CTF1, CTSH, CTSS, CTTN, CTXN1, CUBN, CXADR, CYGB, CYP1B1, DAPK1, DARS1, DAZAP2, DBNDD1, DCBLD2, DCLK1, DCP2, DCXR, DDHD1, DDI2, DDX47, DECR2, DEMA1, DENND3, DEPTOR, DES, DGCR6, DGKA, DGKI, DHCR24, DHCR7, DHFR, DHRS11, DHRS3, DIMT1, DIPK2A, DIRAS2, DKK2, DLG4, DLST, DLX5, DNAJC22, DOCK2, DPY19L4, DRAXIN, DSP, DTL, DTNA, DUSP19, DUSP3, DUSP4, DUSP6, DYNLT1, DYNLT5, DZIP3, E2F5, E2F7, E2F8, ECM2, EDNRA, EEF1AKMT4, EFEMP1, EFEMP2, EFHD1, EFNB3, EGR3, EIF3E, EIF4E3, ELAPOR1, ELFN2, ELN, EMC2, EML5, EMP2, EMX2, ENDOD1, EPB41, EPB41L2, EPDR1, EPHB2, EPSTI1, ERH, ERICH5, ERMARD, ERO1A, ESM1, ESPL1, ESYT1, ESYT3, ETFRF1, ETHE1, EXO1, EXOC2, EXTL1, EZR, F2RL1, F2RL2, FABP3, FAIM2, FAM111B, FAM13A, FAM167A, FAM20C, FAM222A, FANCA, FANCD2, FANCI, FBXL22, FBXO17, FBXO21, FBXO46, FBXO5, FDFT1, FGF1, FGF11, FGF7, FGF9, FGFBP3, FGFR1, FH, FHL3, FKBP1B, FKBP2, FLI1, FLOT1, FLT1, FLVCR2, FMN2, FMNL2, FMOD, FNDC4, FNDC5, FOLR3, FOSB, FOXC1, FOXD2, FOXE1, FOXG1, FOXM1, FOXS1, FRMD5, FRMPD4, FRZB, FSCN1, FST, FUBP3, FUCA1, FURIN, FXYD5, FZD7, FZD8, GALM, GALNT12, GALNT13, GALNT15, GALNT2, GAS1, GBP4, GCNT4, GDF5, GDF7, GEMIN2, GFAP, GFRA1, GINS4, GIPR, GJD3, GK, GLCCI1, GLIS3, GMNC, GNAL, GNAO1, GNB3, GPC4, GPER1, GPR135, GPR157, GPRIN1, GPRIN3, GPS2, GPX3, GRAMD2B, GREM2, GRIA1, GRIN2D, GSG1, GSTM1, GSTM2, GSTM4, GSTM5, GSTO1, GTF3C6, GXYLT2, H2AZ1, H3-7, HAAO, HADH, HAGH, HAND2, HAPLN4, HBEGF, HCAR1, HCN2, HECTD3, HELLS, HEMK2, HES1, HES6, HIGD2A, HIP1R, HIRIP3, HJURP, HK2, HLA-DPB1, HMGN5, HMOX1, HOPX, HOXA13, HOXA4, HOXA6, HOXA7, HOXA9, HPCA, HPSE2, HSD11B1, HSD11B1L, HSD17B10, HSD17B6, HSD3B7, HSPA12B, HSPA2, HSPB6, HTATSF1, HTR1B, HTR1D, HTRA1, HVCN1, HYOU1, ICAM1, ICAM5, ICOSLG, ID1, ID3, ID4, IFI44L, IFI6, IFIT1, IFITM10, IFITM2, IFT20, IFT43, IGF2, IGF2BP1, IGSF10, IK, IL10RB, IL17RD, IL1R1, IL1RAP, IL34, ILKAP, INA, INHBE, INPP5J, INSYN1, INSYN2A, IPCEF1, IPO11, IRAK2, IRF2, ITGA4, ITGAE, ITGB3, ITPR2, JADE3, JAK2, JAM2, JTB, JUP, KAT6B, KCNAB3, KCNE3, KCNH1, KCNN4, KCTD13, KHDRBS3, KHSRP, KIF11, KIF13B, KIF20A, KIF20B, KIF3B, KIF4A, KIFAP3, KIRREL1, KIRREL3, KLF5, KLHDC1, KLHDC3, KLHDC7B, KLHL29, KLHL31, KLHL33, KRCC1, KRT15, KRT17, KRT80, KRT81, KYAT1, LAG3, LAMA1, LAMA2, LAMA3, LAMB3, LAMTOR1, LDB3, LENG1, LEO1, LEPR, LEPROTL1, LGALS1, LGALSL, LHPP, LMBR1L, LMLN, LMNB1, LMO3, LMO7, LMOD1, LOC102723996, LONRF2, LOXL4, LRIG1, LRRC15, LRRC17, LRRC25, LRRC39, LRRC46, LSAMP, LSP1, LURAP1, LXN, LY6G5C, LYAR, LYPD6, LYSET, MAD2L1, MAF, MAFB, MAGOH, MAMDC2, MAMLD1, MAN1C1, MAP1LC3B2, MAP2K3, MAP2K6, MAP3K9, MAPK10, MAPK12, MARCHF2, MARVELD2, MASP1, MBD6, MBLAC2, MBNL3, MBOAT1, MCM10, MCOLN1, MCOLN3, MDC1, ME3, MED13L, MED8, MEDAG, MEF2C, MEGF6, MET, METTL27, MEX3D, MFAP4, MFSD12, MGAT4B, MGAT5, MIB1, MICOS10-NBL1, MINDY3, MISP3, MKI67, MKX, MMP19, MMP24, MN1, MNS1, MOB4, MOCS2, MORN3, MPC2, MPHOSPH6, MPL, MPP3, MPV17, MRPS26, MSMO1, MT1E, MT1X, MT2A, MTG1, MTX1, MTX2, MUC1, MVB12A, MXRA5, MYADM, MYBL2, MYEF2, MYOCD, MYORG, NAA11, NACC2, NAP1L3, NARF, NASP, NBDY, NBL1, NCAM2, NCOA1, NCS1, NDUFA1, NDUFA11, NDUFA12, NDUFA2, NDUFA7, NDUFAB1, NDUFB2, NDUFB3, NDUFS6, NEFM, NEGR1, NEIL3, NEK2, NEMP2, NEO1, NEU1, NEXN, NFATC2, NFIA, NFU1, NHEJ1, NHP2, NIPAL1, NKAIN1, NKX6-1, NLGN1, NLGN3, NPAS2, NPAS3, NPIPA5, NPIPB13, NPIPB3, NPIPB4, NPTX1, NPTXR, NR1H3, NR2F1, NR2F6, NR4A1, NRG1, NRGN, NRK, NT5C, NT5C3A, NTAN1, NTM, NUBPL, NUCLEOLIN, NUDT15, NUP35, NUSAP1, NXT2, OAS2, OAS3, OCIAD2, OGN, OIP5, OLFM2, OLFML1, OLFML2B, OLR1, ORC4, OSCAR, OSR1, OSR2, OST4, OSTC, OSTF1, P2RX6, P4HA2, PABPC1, PAG1, PALM, PANX2, PARK7, PARL, PCDH18, PCDH7, PCDH9, PCDHB15, PCDHB7, PCDHB8, PCDHGA6, PCDHGB3, PCGF5, PCSK1, PDCD4, PDE10A, PDE3A, PDE5A, PDE7B, PDGFB, PDGFD, PDIA5, PDLIM7, PDPN, PDXK, PEAR1, PEG10, PERP, PEX16, PFDN2, PFKFB4, PFKL, PGCKA1, PGM2L1, PHAF1, PHC2, PHYHD1, PIANP, PIGX, PIK3C2A, PITX1, PIWIL2, PKD1L2, PKNOX2, PLA2G15, PLA2G4C, PLAGL1, PLBD2, PLCD4, PLCE1, PLCH1, PLCL2, PLCXD3, PLEKHA6, PLEKHB2, PLEKHH1, PLEKHJ1, PLK1, PLK4, PLP2, PLPP4, PLPPR4, PLXNA4, PLXNC1, PMEPA1, PMF1-BGLAP, PNMA6A, PNP, PNPLA2, PODNL1, PODXL, POLB, POLQ, POLR2A, PON2, PORCN, POSTN, POTEG, PPARA, PPL, PPM1H, PPM1M, PPP1R12B, PPP1R13B, PPP1R14B, PPP1R14C, PPP2R1A, PRAF2, PRDM8, PRELP, PREPL, PRICKLE3, PRKAA1, PRPS2, PRR16, PRR4, PRR5L, PRRT1, PRRT2, PRSS35, PRXL2A, PSAP, PSG3, PSG4, PSIP1, PSMA1, PSMA2, PSMA6, PSMA7, PSMB3, PSMB9, PTCH1, PTGER2, PTGES, PTGS1, PTH1R, PTHLH, PTMS, PTN, PTP4A1, PTPRD, PTPRF, PTS, PTTG1, PTTG2, PTX3, PWWP2B, PXK, QRICH1, RAB11FIP2, RAB11FIP4, RAB26, RAB30, RAB32, RAB38, RAB40A, RAB8B, RAB9B, RABL3, RAD54L, RAMP2, RANBP1, RAPGEF3, RARRES2, RASEF, RASGRP1, RASGRP3, RASL10B, RASSF5, RASSF7, RBM38, RBM47, RCAN2, RERE, RETREG1, REXO2, RFLNB, RFXANK, RGCC, RGS5, RHOB, RIPOR1, RIPOR2, RNF112, RNFT2, ROBO4, ROMO1, RPGR, RPL32, RPL36A-HNRNPH2, RPL38, RPL39, RPL9, RPLP2, RPP25, RPS12, RPS15A, RPS3A, RPS4X, RPS6KA6, RRAS2, RRM2, RSPO3, RXFP1, S100A4, S1PR5, SALL1, SAMD12, SAMD9, SAR1A, SARDH, SARNP, SBSN, SCARB1, SCD, SCG2, SCIN, SCN1B, SCPEP1, SCUBE3, SDF2, SEC11C, SEC22C, SEC61B, SEC61G, SELENBP1, SELENOK, SELENOP, SEMA4F, SEMA6D, SEMA7A, SENP7, SERF2, SERINC5, SERPINB2, SERPINB9, SERPINE1, SERPINE2, SERPINF1, SERPING1, SERTAD4, SFT2D1, SFXN4, SGO1, SGPP1, SH2D5, SH3BGRL, SH3BGRL3, SH3BP1, SHC4, SHOX2, SIGLEC15, SIK1, SIPA1L2, SKA3, SLC14A1, SLC17A5, SLC18B1, SLC22A23, SLC22A4, SLC24A3, SLC25A13, SLC25A17, SLC25A23, SLC25A3, SLC25A35, SLC2A8, SLC31A2, SLC38A5, SLC39A10, SLC39A4, SLC40A1, SLC43A1, SLC43A3, SLC44A1, SLC45A1, SLC4A11, SLC4A4, SLC52A2, SLC60A1, SLC7A2, SLC7A8, SLC9A9, SLIT2, SLIT3, SLITRK4, SMAD9, SMCO4, SMIM26, SMIM43, SNAI2, SNN, SNRNP27, SNRPA1, SNTB1, SNX11, SNX17, SNX18, SNX32, SOD3, SORBS1, SOWAHB, SPAG7, SPARC, SPATA31C2, SPC25, SPEF2, SPOCK1, SPON2, SPP1, SPPL2A, SPTSSA, SRPRA, SS18L2, SSC5D, SSTR1, ST3GAL5, ST6GALNAC3, ST8SIA1, STAR, STARD3NL, STARD8, STAU1, STC1, STIM2, STK32C, STK33, STMN1, STRADB, STRBP, STS, STX12, SUGCT, SULF1, SULT1C4, SUOX, SURF2, SVIL, SYNE3, SYNGR2, SYT14, SYTL4, SYTL5, TAF10, TAFA2, TAGLN, TAPBPL, TARBP2, TAS2R1, TBC1D2, TBC1D7, TBC1D8, TCEAL1, TCEAL3, TCEAL4, TCF19, TCF7, TCIM, TCIRG1, TDRKH, TEK, TENM2, TENT5C, TERT, TFAP4, TFB2M, TFEB, TFPI2, TGFB1, TGM2, THAP7, THBS2, THOC7, THY1, TIMP3, TINAGL1, TIPE3, TK1, TLCD2, TM2D1, TM7SF2, TMA16, TMC7, TMCO4, TMED2, TMED7-TICAM2, TMED9, TMEM102, TMEM126A, TMEM130, TMEM132B, TMEM158, TMEM205, TMEM225B, TMEM255B, TMEM258, TMEM26, TMEM52B, TMEM64, TMEM70, TMEM87B, TMOD1, TMPO, TMSB4X, TMTC2, TNFSF15, TNFSF9, TNS2, TOB1, TOM1L1, TOP1MT, TOX, TPK1, TPM2, TPRG1L, TPX2, TRABD2A, TRAM1, TRAM1L1, TRAPPC1, TRHDE, TRIM29, TROAP, TRPC4AP, TRPC6, TSHZ3, TSPAN2, TSPYL2, TST, TTC39A, TUBA4A, TUBB3, TULP3, TWF2, TWIST1, TWSG1, TXLNB, TXNL4A, U2AF1L4, UBA52, UBE2D3, UBE2E3, UBFD1, UBL5, UBXN11, UNC13B, UPK3BL1, UPP1, UQCC6, UQCRC1, UQCRQ, UROS, USP21, VAT1L, VAX2, VCPKMT, VDAC3, VGLL3, VN1R1, VPS4B, VSIG10, VSTM2L, VSTM5, VWA5A, WAC, WASF1, WDR18, WDR75, WDR83OS, WFDC1, WNK4, WNT2B, WNT9A, YIF1A, YKT6, YPEL1, YRDC, ZBTB12, ZMIZ1, ZNF117, ZNF213, ZNF219, ZNF367, ZNF519, ZNF521, ZNF556, ZNF799, ZNF823, ZNF853, ZNF90, ZNG1A, ZNG1B, ZNG1E, ZNRF2, ZRSR2, ZSWIM5, ZYX
Column: jci-135-193212-s264.xlsx-1367_DEG_2-fold_p_0_01-Gene_symbol

Genes (84): AGT, APP, AREG, BACH1, BMP6, CCND1, CCNK, CDKN2A, CEBPB, CKAP2L, CLEC4G, CLPB, CPT1B, CREB1, CREBBP, CSF2, CTSG, DDX5, DLL4, DYRK1B, E2F1, E2F3, ESR1, ETV3, EWSR1, F2R, FBN1, FOS, FOXC1, FOXM1, GABARAP, GABARAPL1, GABARAPL2, H2AZ1, HEMK2, HNF4A, HSF1, IFNG, IKBKB, IL10RA, IL1A, KAT6A, KDM1A, KMT2A, LAMA4, LIN9, LMNB1, MESP1, MESP2, MRTFB, NOD2, NOTCH4, NUPR1, OGA, PCLAF, PDX1, PPARGC1A, PTGER2, RABL6, RASSF1, RB1, RBL1, RBL2, RELA, RICTOR, RIPK2, RRAS2, RUNX3, SCAP, SMAD3, SMAD4, SREBF1, SREBF2, SRF, STX18, TBX2, TCF3, TEAD2, TEAD3, TOR1AIP1, TRPS1, TWIST1, VEGFA, YAP1
Column: jci-135-193212-s264.xlsx-upst_Z_2_p_01-Upstream_Regulator

Genes (226): ACTB, ADCYAP1, AGT, AGTRAP, AIP, ALDH2, AMBRA1, ANGPT1, ANGPT2, AR, AREG, ARID1A, ARID3A, ARL4D, ASCL1, ATF6, AURKB, BCL6, BMAL1, BMPR1A, BNIP3L, BRD4, BTK, CASR, CBX7, CCNC, CCND1, CCNE1, CD24, CD28, CD38, CD3E, CD40, CDK5R1, CDKN1A, CDKN2A, CEBPA, CEBPB, CEBPE, CHD8, CIZ1, CKAP2L, COPS5, CORT, CREB1, CSF1, CSF2, CSF3, CST5, CTBP1, CTLA4, CTNNB1, DICER1, DYRK1A, E2F1, E2F2, E2F3, E2F6, EGFR, EIF4E, ELAVL1, EP400, ERBB2, ERN1, ESR1, ESR2, EWSR1, F2, FABP3, FANCE, FAS, FBXL6, FGF21, FOXM1, FOXO1, FOXO4, GATA1, GLIS1, GNAQ, GPR151, H2AZ1, HCAR2, HDAC1, HEMK2, HFE, HGF, HIF1A, HLCS, HMGB1, HMOX2, HNRNPAB, HOXA10, HRH3, HSF1, HSF2, HUWE1, IFNB1, IKBKE, IL10, IL10RA, IL11, IL2, IL36A, IL5, INHA, ISG15, ITCH, KAT2A, KDM1A, KDM3B, KDM5B, KLF5, KLF6, KRAS, LATS2, LIN9, MAGI1, MAP2K1, MASTL, MBD2, MCL1, MEF2D, MET, MITF, MRPL35, MXD1, MXI1, MYBL2, MYC, MYCL, MYCN, MYOD1, NCOA3, NDUFA13, NEDD9, NFE2L2, NKX2-3, NLRP3, NR3C1, NR4A3, NTRK2, NUPR1, OGT, OMA1, OVOL2, PAX8, PCLAF, PDK1, PDLIM2, PEAR1, PGR, PHF12, PIK3C3, PLA2G10, POM121, POU5F1, PRDM2, PRKAR2B, PRKN, PRRT2, PTGER2, PTTG1, RABL6, RARA, RB1, RBL1, RBL2, RHOA, RHOJ, RNF5, RXRG, S100A4, S100A6, SIGIRR, SKIC2, SLC15A4, SMAD4, SMARCA4, SMARCB1, SMOC2, SOD1, SOX2, SP1, SPARC, SPNS2, SPRYD7, STAT5A, STAT6, STK11, STX18, TAF1D, TAFAZZIN, TAL1, TBX2, TBX3, TCF3, TCF4, TFDP1, TFEB, THEM6, THRAP3, TLX1, TNFRSF9, TNFSF11, TOR1AIP1, TOX, TP53, TP63, TP73, TPH1, TRAF2, TRIM26, TRPS1, TXNIP, UBA1, UCP1, UXT, VCAN, VDR, VEGFA, XBP1, YAP1, YBX1, ZC3H12B, ZFP36, ZNF768
Column: jci-135-193212-s265.xlsx-Upstr_reg_Z_2-Upstream_Regulator

Genes (145): AGT, AHR, AKT1, ALDH1A2, AMBRA1, ANGPT2, ATF4, ATF6, BMPR1A, BRD4, CCN2, CCR2, CD38, CD40, CD44, CEBPB, CEBPD, CGA, COL5A1, CPXM1, CR1L, CSF1, CTNNB1, CTSG, CXCL12, CXCL8, DNMT3A, EDN1, EGFR, EIF2AK3, EIF6, ELL2, EP300, ERN1, ESR1, ESR2, F2, FAS, FBXO32, FKBP10, FREY1, GATA6, GH1, GLIS1, GLIS3, HIF1A, HMG20A, HRAS, HTT, IGF1, IGF1R, IGF2BP1, IKBKB, IL13, IL17A, IL1A, IL2, IL4, IL5, IL6, INHA, ISG15, KAT5, KLF6, LAMA4, LAPTM5, LOX, MAFB, MAP2K1, MAPK14, MFSD2A, MKNK1, MRTFA, MRTFB, MYB, MYCN, MYD88, NFATC1, NFE2L2, NPM1, NTRK1, OSM, PEAR1, PPARD, PPARGC1A, PRKAA2, PRKCD, PRMT1, PSMB11, QKI, RAB1B, RAC1, RANBP3L, RETNLB, RGS2, RNF5, ROCK1, RUNX1, RXRB, S100A4, S1PR4, SAV1, SCAP, SCN1B, SETD2, SIRT1, SLC15A4, SLC40A1, SMAD1, SMAD2, SMAD3, SMAD7, SMARCA4, SNAI1, SORL1, SOX17, SP1, SPDEF, SREBF2, SRF, STAT3, STAT6, STEAP3, SUCNR1, TBX3, TCF3, TCF4, TCF7L1, TEAD2, TGFB1, TGFB2, TGFB3, THBS4, THEM6, TNFSF11, TP53, TRAF3IP2, TRAPPC1, TRIM38, TWIST1, VEGFA, XBP1, YAP1, ZC3H11A, ZEB1
Column: jci-135-193212-s266.xlsx-upstr_reg_Z_2-Upstream_Regulator

Genes (83): AGT, ANGPT2, AREG, ARL4D, BMPR1A, BNIP3L, BRD4, CBX5, CCND1, CD3E, CDKN1A, CDKN2A, CEBPB, CEBPE, CHD8, CKAP2L, CSF2, CTLA4, CTNNB1, E2F1, E2F2, E2F3, E2F6, EGF, EIF4E, EP400, ERBB2, ERBB3, ESR1, ESR2, EWSR1, FOXM1, GATA1, H2AZ1, HGF, HNRNPAB, IL21, ITCH, JUN, KAT2A, KDM1A, KDM8, MAGI1, MED1, MITF, MYBL2, MYC, MYOD1, NFE2L2, NR1H4, NR4A3, NUPR1, PCLAF, PDCD1, PTGER2, RABL6, RAF1, RB1, RBL1, RHOJ, SLC15A4, SNAI1, SP1, SPP1, STX18, TBX2, TBX3, TCF7L2, TFEB, TGFBR2, TNF, TNFRSF9, TOR1AIP1, TOX, TP63, TPH1, TRAIP, TRPS1, TSC1, USP47, VDR, YAP1, ZNF768
Column: jci-135-193212-s267.xlsx-upstr_Z_2-Upstream_Regulator

Genes (81): AGT, AREG, BDNF, BMPR1A, BNIP3L, CCR2, CD3E, CDKN2A, CEBPB, CEBPD, CEBPE, CKAP2L, COLQ, CREB1, CSF2, CTLA4, E2F1, E2F3, E2F6, EGF, ELAVL1, EP400, ERBB2, ESRRA, EWSR1, FAS, FKBP10, FOXM1, GLI3, GLIS3, H2AZ1, HGF, HMG20A, HRAS, IFNA2, IGF2BP1, IKBKB, IL10, ITGB1, KDM1A, MAP3K14, MED1, MKNK1, MYC, MYCN, NR3C2, NR4A1, NR4A3, PCLAF, PDCD1, PEAR1, PGR, PPARD, PPARGC1A, PTEN, PTGER2, RABL6, RB1, RBL1, RHOJ, SMAD3, SMAD4, SMAD7, SMARCB1, SORL1, TBX2, TBX3, TCF3, TFEB, TGFB1, TGFB2, TNFRSF9, TOX, TP53, TP63, TP73, TRAIP, TRIM38, TRPS1, TWIST1, YAP1
Column: jci-135-193212-s268.xlsx-ups_z_2-Upstream_Regulator

Paper: PMC12646675
